Gene lists read by software from the paper's tables and supplementary files (Rummagene). Names were converted to human gene symbols, whatever the organism studied; row order is not kept.

Genes (11): F3, GAL3ST4, IGFBP3, MMP14, PAMR1, PBX3, PLAT, PLAU, SERPINE1, SOCS3, SPRY1
Column: ijms-22-10403.nxml--Unnamed_3
Caption: that RNA expression levels of 11 candidate genes were higher in the low-survival group (**Table 1**)  Eleven candidate genes of “CGGA_genes” and “Radio_genes”GeneIDPLATPLAUSERPINE1MMP14PAMR1F3GAL3ST4IGFBP3SPRY1SOCS3PBX3

Paper: PMC8508883
